Source: Rummagene, which extracts columns of genes from supplementary tables. Genes are given as human symbols even where the study used another organism, and not in the table's order.

Genes (6): ACTB, HK2, LDHA, PFKL, SLC2A1, SLC2A3
Column: jir-14-6491.nxml--Gene
Caption: to our previous study.29 Sequences of the primers used for PCR are shown in **Table 1**  Sequence of primers used for qRT-PCR amplificationGLUT1GLUT3HK2PFKLLDHAMCT1MCT4ACTB

Paper: PMC8648110
